Paper: PMC9402440
Gene lists read by software from the paper's tables and supplementary files (Rummagene). Names were converted to human gene symbols, whatever the organism studied; row order is not kept.

Column: 41586_2022_5072_MOESM4_ESM.xlsx-S5_structural_variants-Unnamed_26; 41586_2022_5072_MOESM4_ESM.xlsx-S5_structural_variants-Unnamed_27
Caption: colonies in vitro enables accurate identification of all classes of somatic mutation using genome sequencing9–**1**  Supplementary Tables 1–11
Genes (72): PPP1R9A, JARID2, FGGY, BCL6, PGPEP1L, FZR1, CNTNAP2, STS, PAQR3, FHIT, MGMT, MNAT1, RFX3, ATM, GRIN2B, LRBA, ZC3H18, SH3BGRL2, TNFAIP8, LDLRAD4, OSTN, FNIP1, RIN3, SELENOI, PEX5L, SANBR, SLC7A5, LEF1, CDV3, MAP4K4, CALN1, VRK2, MBD2, GABRA2, IMMP2L, PTAR1, ANO1, NR5A2, DYNLL1, RALGAPA1, BANK1, SFMBT2, FAM168A, ARID2, WWOX, DBT, NLRP1, SLC17A5, ILF3, TP63, RET, SPATS2L, TMEM192, ZNF721, VPS13B, PXMP2, IFT38, ADGRF3, PCCB, ADAMTSL1, SATB1, MAN1A1, NAA50, DPYD, SH3KBP1, DOK6, MAST4, ASAP1, CSPP1, SIAH1, TMEM207, CSNK1G1

Column: 41586_2022_5072_MOESM4_ESM.xlsx-S5_structural_variants-Unnamed_35; 41586_2022_5072_MOESM4_ESM.xlsx-S5_structural_variants-Unnamed_36
Caption: colonies in vitro enables accurate identification of all classes of somatic mutation using genome sequencing9–**1**  Supplementary Tables 1–11
Genes (66): KCTD3, HCN2, LDLRAD4, RUNX1, NAA50, FAM168A, HMGXB4, FHIT, ARID2, NDUFV2, ZNF721, LRBA, RNF10, RIN3, WWOX, PPP1R9A, PEX5L, CNTNAP2, DPYD, CHFR, CSGALNACT2, GRIK4, SANBR, MBD2, BANK1, PAQR3, MDGA2, SPATS2L, CREBBP, MAGI2, CBLN1, TASP1, SH3BGRL2, ELK3, THEMIS, MNAT1, ARHGAP26, ATOSB, FZR1, VRK2, MYO7B, ILF3, LEF1, ARFGEF1, IGLL5, SFMBT2, ADAMTSL1, SLC7A5, CSNK1G1, DOK6, PTAR1, MGMT, USP3, VPS13B, MAST4, ASAP1, BCL6, ZC3H18, ATM, HSD17B4, GABRA2, DNAH17, JARID2, SATB1, KIF11, MAP4K4

Column: 41586_2022_5072_MOESM4_ESM.xlsx-S11_FACs_antibodies-Table_S11_Antibody_panels_for_FAC_sorting
Caption: colonies in vitro enables accurate identification of all classes of somatic mutation using genome sequencing9–**1**  Supplementary Tables 1–11
Genes (16): MME, THY1, CD27, ITGAE, CD38, FLT3, CCR9, IL7R, CD4, CD8A, CD69, CD34, ITGA6, CCR7, CD19, NCAM1
